Paper: PMC12618261
Gene lists read by software from the paper's tables and supplementary files (Rummagene). Names were converted to human gene symbols, whatever the organism studied; row order is not kept.

Column: 43587_2025_996_MOESM1_ESM.pdf-2-Specificity
Genes (18): B3GAT1, CCR7, CD14, CD163, CD19, CD27, CD28, CD38, CD4, CD80, CD8A, FAS, FCGR1A, IL7R, KLRB1, NCAM1, PTPRC, SDC1
